Paper: PMC7156413
Gene lists read by software from the paper's tables and supplementary files (Rummagene). Names were converted to human gene symbols, whatever the organism studied; row order is not kept.

Column: 41398_2020_Article_778.nxml--a_Standard_model
Caption: 0.05 result with a shorter list of 21 and 10 genes, respectively (see Table **2a**)  DGE model results ordered by FDRNameHMGB3NMUR1PTPRN2NKG7PIF1KLRD1FKBP11GLNYCLIC3MANF
Genes (9): FKBP11, MANF, HMGB3, PTPRN2, KLRD1, NMUR1, NKG7, CLIC3, PIF1
